Gene lists read by software from the paper's tables and supplementary files (Rummagene). Names were converted to human gene symbols, whatever the organism studied; row order is not kept.

Genes (7): ATXN2L EVI5 GLI1 PLCB3 STK32A SURF2 TBXAS1
Column: gkaf815.nxml-Table_1-Unnamed_0

Paper: PMC12390762
